Source: Rummagene, which extracts columns of genes from supplementary tables. Genes are given as human symbols even where the study used another organism, and not in the table's order.

Genes (12): ABCB11, APAF1, CACNA1E, CPZ, FAM241A, GRXCR1, HERC2, IMMT, MPP2, TMEM26, TPST2, TRIO
Column: pone.0044123.pdf-0-Unnamed_2

Paper: PMC3432063
